Gene lists read by software from the paper's tables and supplementary files (Rummagene). Names were converted to human gene symbols, whatever the organism studied; row order is not kept.

Genes (16): EPOR, ABL2, CSF1R, TSLP, PTK2B, FGFR1, PDGFRA, FLT3, IL2RB, LYN, PDGFRB, BLNK, JAK2, DGKH, TYK2, CBL
Column: v1.xml-Table_1-Ph-like_genetic_subgroups

Genes (11): BCR, DNTT, IQGAP2, FIP1L1, ZFAND3, ZMYM2, NTRK3, CRLF2, MYH9, ABL1, KANK1
Column: v1.xml-Table_1-3_kinase_genes

Paper: PMC8649641
